Paper: PMC6549285
Source: Rummagene, which extracts columns of genes from supplementary tables. Genes are given as human symbols even where the study used another organism, and not in the table's order.

Column: 41065_2019_91_MOESM1_ESM.docx-0-Gene_ID
Caption: The top **1**  Table S1. Degree of top 10 genes. (DOCX 14 kb)
Genes (10): BMP2 BMP4 CTNNB1 EGF EP300 FGF2 FOS IL6 JUN LRRK2
